Paper: PMC5960645
Source: Rummagene, which extracts columns of genes from supplementary tables. Genes are given as human symbols even where the study used another organism, and not in the table's order.

Column: 41439_2018_8_MOESM1_ESM.xlsx-Sheet1-Unnamed_1
Caption: A 26.74-Mb gain in the **1**  Supplementary Table 1: OMIM genes in the 27.64-Mb duplicated region at 1q41-qter in the present patient
Genes (92): GNPAT, RNF187, ACTN2, B3GALNT2, TLR5, MIA3, ABCB10, MRPL55, AGT, EGLN1, ARID4B, TSNAX, TARBP1, EPHX1, RYR2, OBSCN, SRP9, RAB4A, SMYD3, MTR, DISC1, H3-4, FMN2, CEP170, H3-3A, FH, CDC42BPA, SIPA1L2, NLRP3, GPR137B, GJC2, ADSS2, EDARADD, KMO, MAP1LC3C, OR13G1, ZNF124, CHRM3, TFB2M, LGALS8, NID1, PSEN2, GREM2, GUK1, OPN3, TOMM20, GALNT2, CHML, TRIM67, LBR, KCNK1, DNAH14, TBCE, RHOU, WNT9A, CAPN2, ITPKB, AHCTF1, LEFTY1, ACBD3, CAPN9, KIF26B, GNG4, LEFTY2, TRIM11, MIXL1, ENAH, NUP133, TAF1A, CNST, EXO1, FBXO28, COG2, RGS7, WNT3A, ARV1, ACTA1, HNRNPU, TRIM17, LYST, SDCCAG8, AIDA, ZNF496, DISP1, TP53BP2, ARF1, NVL, GGPS1, AKT3, ZP4, LIN9, PARP1
